Paper: PMC7216315
Gene lists read by software from the paper's tables and supplementary files (Rummagene). Names were converted to human gene symbols, whatever the organism studied; row order is not kept.

Column: supplementary_data_2.txt--enz_name
Caption: 100. The output, a data frame that is exported to a tab-delimited text file (**Supplementary Data 2**)  Click here for additional data file
Genes (52): ABL1, AKT1, AKT2, AURKA, AURKB, BRAF, CAMK2A, CHEK1, CSNK2A1, EEF2K, EGFR, HCK, IKBKB, INSR, JAK2, LCK, MAP2K1, MAP2K2, MAP3K8, MAPK1, MAPK13, MAPK14, MAPK3, MAPK8, MAPKAPK5, MKNK1, MTOR, PAK1, PAK2, PASK, PDPK1, PKD1, PLK1, PRKACA, PRKCA, PRKCD, PRKCE, PRKCH, PRKCZ, PRKD1, PRKD3, PTK6, RET, ROCK1, ROCK2, RPS6KA1, RPS6KA3, RPS6KA4, RPS6KA5, RPS6KB1, SGK1, SRC

Column: supplementary_data_2.txt--sub_name
Caption: 100. The output, a data frame that is exported to a tab-delimited text file (**Supplementary Data 2**)  Click here for additional data file
Genes (39): ADAM17, ARHGAP35, BAD, CAD, EEF2K, EGFR, EIF4B, EPB41, FLNC, HMGN1, IRS1, ITGB4, KIF3A, KNL1, MAF1, MAP2K2, MAPK1, MAPK3, NDRG1, NUMA1, NUP153, PDCD4, PEA15, PLA2G4A, PRKCD, PRKD1, PROSER2, PRRC2B, RACGAP1, ROCK2, RPS6, RPS6KA1, SCRIB, SENP2, SH2D4A, STAT5B, TOP2A, TPR, URI1
